Paper: PMC5937380
Gene lists read by software from the paper's tables and supplementary files (Rummagene). Names were converted to human gene symbols, whatever the organism studied; row order is not kept.

Column: JIR2018-2031571.nxml--Locus
Caption: HLA-C and HLA-DQB1 having insignificant (p > 0.05) differences between expected and observed heterozygosity (**Table 1**)  Hardy-Weinberg equilibrium (HWE) parameters for the 237 donors studiedHLA-AHLA-BHLA-CHLA-DRB1HLA-DQB1
Genes (5): HLA-C HLA-B HLA-A HLA-DRB1 HLA-DQB1
